Paper: PMC10120308
Source: Rummagene, which extracts columns of genes from supplementary tables. Genes are given as human symbols even where the study used another organism, and not in the table's order.

Column: main.nxml--Biological_targets
Caption: for NSCLC and their antibodies and small molecule inhibitors under active clinical evaluation in **Table 3**  Biological targets for NSCLC and associated biologics and small molecule drugs under ongoing clinical trialsEGFRHER3HER2METVEGFR2AXLROR2PD-L1PD1IL1RAPMUC1TIM3CD474-1BBCTLA-4TGF-βANG2VEGFCD40CD35T4TIGITTNFαLPAMCD73LAG3ILT4IL15sCLUIL6CD27CEACAM1EDBNKG2ACFHICOSS15CD105PTK7TROP2MesothelinFRαCEACAM5ITGB6STnpan EGFRPDGFRFGFRALKBTKcKITNTRKROS1RETMERFLT3IL-15RαCR3TAMCXCR1CXCR2A2AREP4RXRALK4/5ERLXRTLR-7CD122RORγPI3KAKTFAKKRASJAK1SHP2SHP1MEKERK1/2mTORRAFCDK4/6MDM2HDAC6/3HDACBETATRPARPBCL-2IAPsIDOAromataseIL1bNAEGLSNOSCDAMOZXPO1FTaseMNK-1/2Microtubule
Genes (59): VEGFA ATR IL15 KRAS TIGIT IL6 AXL GLS CFH MERTK MET STIM1 LAG3 CXCR1 IDO1 CD274 KLRC1 PDGFRB ERBB3 VAMP8 CD40 RET PTK7 ALK XPO1 JAK1 NT5E ERBB2 HAVCR2 AKT1 EGFR RPS15 FLT3 HDAC9 CEACAM5 MUC1 IL1RAP IL2RB MAP2K7 PTK2 ICOS CEACAM1 ITGB6 ROR2 CD27 MDM2 CDA KAT6A ZHX2 CTLA4 PTPN11 CD47 CXCR2 LILRB2 KDR ROS1 TACSTD2 PTGER4 BTK
